Paper: PMC8745099
Gene lists read by software from the paper's tables and supplementary files (Rummagene). Names were converted to human gene symbols, whatever the organism studied; row order is not kept.

Column: jcm-11-00112.nxml--Unnamed_0
Caption: regression analyses of pretreatment serum cytokine levels for PFS and OS are provided in **Table 3**  Univariate Cox regression analyses of cytokine levels for progression-free survival and overall survival. Cytokine concentrations (pg/mL) were divided by 10 to allow a more straightforward interpretation of coefficient valuesCytokineLowerEotaxinFGF basicG-CSFGM-CSFIFN-γIL-10IL−12 (p70)IL-13IL-15IL-17IL-1raIL-1βIL-2IL-4IL-5IL-6IL-7IL-8IL-9IP-10MCP-1MIP-1αMIP-1βPDGF-BBRANTESTNF-αVEGF
Genes (16): IL13, CXCL10, CCL2, IL2, IL10, IL7, IL5, VEGFA, IL4, CCL5, IL9, IL17A, IL6, IL1RN, IL15, IL1B
